Source: Rummagene, which extracts columns of genes from supplementary tables. Genes are given as human symbols even where the study used another organism, and not in the table's order.

Genes (8): USP34, KDM5C, FOXE1, EP400, TBP, VHL, CHD2, POLG
Column: thnov11p8674.nxml--Gene
Caption: Table **1**  A number of genomic alterations were identified in RCC4 cells through comparing the exome sequencing results of HK2 and RCC4 cellsKDM5CVHLUSP34TBPFOXE1EP400POLGCHD2

Paper: PMC8419058
